Paper: PMC9284787
Gene lists read by software from the paper's tables and supplementary files (Rummagene). Names were converted to human gene symbols, whatever the organism studied; row order is not kept.

Column: 10020_2022_Article_504.nxml--Gene
Caption: coefficients of these 19 ARGs were calculated via the multivariate Cox regression analysis (Table **2**)  Hazard ratios and coefficients of DFS-related ARGsVAV2NRP1PRG2JAG2LPLPOSTNFSTL1PF4JAG1COL3A1OLR1VEGFAVTNS100A4FGFR1LRPAP1CXCL6SERPINA5APP
Genes (19): LRPAP1 SERPINA5 POSTN VTN NRP1 PRG2 COL3A1 CXCL6 FGFR1 FSTL1 APP JAG2 OLR1 PF4 JAG1 LPL VAV2 VEGFA S100A4

Column: 10020_2022_504_MOESM9_ESM.xlsx-Differentially_Expressed_ARGs-genes
Caption: the expression data of the ARGs in PRAD patient samples from TCGA. Almost 68% (336/4**9**)  Additional file 9. Table S3. The differentially expressed ARGs between tumor and normal tissue samples
Genes (36): LRPAP1 SERPINA5 PF4 S100A4 JAG1 APOH SLCO2A1 FSTL1 ITGAV LUM JAG2 CXCL6 CCND2 PRG2 PGLYRP1 VCAN LPL OLR1 PTK2 THBD FGFR1 VTN PDGFA POSTN STC1 KCNJ8 VEGFA APP COL5A2 TIMP1 TNFRSF21 VAV2 SPP1 NRP1 MSX1 COL3A1

Column: 10020_2022_504_MOESM9_ESM.xlsx-upregulated_in_cancer_samples-genes
Caption: the expression data of the ARGs in PRAD patient samples from TCGA. Almost 68% (336/4**9**)  Additional file 9. Table S3. The differentially expressed ARGs between tumor and normal tissue samples
Genes (7): LPL SERPINA5 CCND2 VTN KCNJ8 SLCO2A1 CXCL6

Column: 10020_2022_504_MOESM10_ESM.csv--Hugo_Symbol
Caption: in Fig. 6A, more genomic mutations (mutation count: 35 [4, 6524] vs 34 [2, **10**)  Additional file 10. Table S4. The comparison of altered genes between high- and low- ARGs signature score groups
Genes (302): ADGRE2 LRP4 TRPM6 SCN10A MUC16 HSPG2 ITGA2B GRIP1 ANK2 SCN1A RELN BRCA2 SKIDA1 TRANK1 SCN4A IFI16 KRTAP4-9 GAD2 DNAH17 LCT COL6A3 MYCBP2 PCLO GRIN2B MYH4 KMT2D CACNA1E COL22A1 FBN3 SPTA1 L1CAM PTPRC GRM1 IGSF10 CHD4 LRP1 FAT3 MUC7 KRTAP1-5 WDR33 RPTN RYR2 PCDH15 CSMD3 TAF1L MYH8 NIPBL KIAA1549L DCHS2 DNAH7 ROBO1 SACS ZFAT PCDH10 EPHA3 DBH SCN5A POLE NBPF1 PDZD2 STAB2 CHD7 ZNF799 LYST AHNAK FCGBP SCN11A DOCK2 ZNF845 SETD2 UNC79 MUC4 SNRNP200 LINGO2 CTNNB1 PCDH18 MSH3 ZFHX4 BOD1L1 AHNAK2 CUBN BRAF MUC5B OBSCN RP1L1 USH2A RGPD3 NCOR2 TTN KHDC4 PARG NUDT11 TNFRSF21 FREM2 MUC17 MYH15 VPS13B FLG2 NAV2 SPEG TIE1 PRKDC SLC5A10 SALL1 ZNF91 PRAMEF11 TENM2 FOXA1 PKHD1L1 KIF16B VPS13D SMG7 CTNNAL1 ANKRD30A CACNA1A FBN1 ARFGEF3 SRCAP ASH1L MAP3K9 XIRP2 RYR3 ATP2A1 COL11A1 FAM47C KRTAP4-11 MKI67 FLRT2 ABCA13 RAG1 ARID2 DNAH9 ROCK1 CREBBP BRD1 ATP10B CYFIP2 DNMT3B ZAN KCNN2 SHROOM4 FAT4 PTEN EPB41L3 FRG1 WNK1 FAT2 NCOA6 BCLAF1 ZNF814 PKD1 NTM POM121L12 ZNF208 MYO9A SORCS1 SZT2 CHD2 LAMA3 URGCP KCNB2 KNDC1 LRRIQ3 ADGRL3 CSMD2 PIKFYVE SPATA31A6 NETO1 CDC27 CD209 FMN2 RNF213 SI CFH SIPA1L3 PIK3CG RGPD8 RP1 PCDHA12 LRRK2 RPRD2 KIF1A CHD1 ACACA ATOSA HTT POTEC CDH12 ZMYM3 GRIA1 HERC2 ZNF878 KDM6A CTTNBP2 HMCN1 FLG COL12A1 APC DNAH3 ITPR2 MRGPRX1 ANO4 TP53BP1 CDH23 LAMA1 LRP1B NALCN GRIK3 RYR1 GBF1 KRTAP4-8 BRWD1 MED15 CNTNAP1 CHD5 GPR158 EEF1B2 ADGRG4 CDC7 LARP1 A1CF PTH2 PCDHA10 VPS13C ZNF679 EPPK1 SLC12A5 COL5A1 PCDHB2 CSMD1 ALMS1 DCC PKHD1 TRIOBP SPOP PHF2 MACF1 SDK1 MDN1 OTOGL NRXN3 ADGRB3 KRTAP4-6 NEB TP53BP2 ZFHX3 VWF SMARCA1 ITPRIP ROBO3 SPHKAP APOB KMT2C MXRA5 ANKRD36C ZNF536 TRPM4 TNRC18 ATP2B2 MED12 XIRP1 LMTK2 POLDIP2 DNAH1 TP53 FIP1L1 CHEK2 ZNF99 ATM MYO15A PCDHB4 ADGRV1 SYNE1 UACA BSN ABCA1 DIDO1 PIK3CA KMT2A CDK12 SPTBN2 HECTD4 NBPF10 KIF13A CNTNAP5 PTK7 SCN7A NPIPA5 UNC13C PRG4 GRIN2A IL6ST FAM47B NCOR1 DNAH10 NOTCH2 ERICH3 ABCA9 XKR4 RTL1 F5 FNBP4

Column: 10020_2022_504_MOESM11_ESM.xlsx-Sheet1-Hugo_Symbol
Caption: of 47 altered genes between the high- and low-ARGs signature score groups (Additional file **11**)  Additional file 11. Table S5. The comparsion of prevalently altered genes between high- and low- ARGs signaturescore groups
Genes (47): FLG2 TP53 GRIP1 PIK3CA ALMS1 NALCN BRWD1 KIF16B MYH8 WNK1 ITPRIP KMT2C SLC12A5 LAMA1 BOD1L1 ROCK1 DNAH1 ZNF679 ABCA9 TNFRSF21 BRD1 ATP2A1 USH2A SNRNP200 TIE1 CYFIP2 RELN SLC5A10 DCC SACS DBH TP53BP1 ITGA2B POM121L12 KIF13A POLE KMT2A NCOR2 RPRD2 ARFGEF3 KHDC4 NETO1 PHF2 MRGPRX1 KRTAP4-6 VPS13D URGCP
